Paper: PMC5835566
Source: Rummagene, which extracts columns of genes from supplementary tables. Genes are given as human symbols even where the study used another organism, and not in the table's order.

Column: mmc2.xlsx-TableS1-Gene_name
Caption: Supplementary Table S1
Genes (137): CFI, CPN2, SERPINF1, F2, A1BG, AHSG, HP, PGLYRP2, CPN1, CP, FGB, C1QA, KLKB1, C1S, IGLL5, APOC1, ACTG1, CD5L, HPR, C2, APOM, F11, KNG1, AZGP1, B2M, APOL1, CFD, C6, FGG, PROS1, C8A, SERPING1, APOA1, ORM1, FBLN1, C9, CFP, C3, SAA2-SAA4, HBB, APOC4, A2M, APCS, CFHR1, C1R, ECM1, PPBP, FGA, SHBG, SERPINA5, C5, F10, AFM, SERPINA6, SERPINF2, GPLD1, APOC3, MST1, PRG4, FETUB, CPB2, APOH, BCHE, ITIH1, SERPINA4, F12, PON1, SERPINA7, LRG1, C1RL, C4A, C8G, SERPINC1, ITIH3, PLG, FCN3, CD14, SELL, GPX3, CNDP1, IGFBP3, ITIH2, ITIH4, C8B, APOA4, FCGBP, TTR, SELENOP, APOF, LPA, F13B, SERPINA10, C4B, JCHAIN, TF, APOB, AMBP, PROC, SERPIND1, CFH, CFHR2, IGFALS, RBP4, FN1, ACTA1, C1QC, HBA1, SERPINA3, PROZ, HPX, SERPINA1, C1QB, C7, HRG, ATRN, C4BPA, APOE, IGF2, BTD, CRP, APOD, VWF, LBP, VTN, LUM, CLEC3B, F5, AGT, HGFAC, APOA2, GP1BA, HABP2, MASP1, GC, ORM2, CLU, F9
